Paper: PMC9851061
Source: Rummagene, which extracts columns of genes from supplementary tables. Genes are given as human symbols even where the study used another organism, and not in the table's order.

Column: ijn-18-277.nxml--Abbreviation
Caption: 20 µg/mL ZnO QDs had 105 DEPs, including 64 upregulated and 41 downregulated proteins (**Table 2**)  Significantly Differentially Expressed Proteins Induced by ZnO QDsPKHM1RAE1RF1MN4BP3TRIB3ZFY27TTC5UBE2NPRG4ENOBPTPRTGP108TAF12DCBD1BMR1ANEB1F71F1TBR1K2C1UBR2ZNHI2ISOC2MBTD1PPM1FWNT5BCOX17WDTC1UN13BKIFC3K2C6BALRSAPHEMORPB7IDI1KPB1THIOMP63RYR1LAMP2ARPC3CACL1COG3F120BOTUD5REV1MIFK1C9PER2LATS1OBRGTLCD1UB2V1CMC4CARL2CD99CCD58GIN1HAKAIPATL1PYRD1PHOCNU2AFLXPR1RN168PACS1CYLDNUP42BAG4CDKL5PRCCWDFY4H2AJDIP2CMGMTH15GOG6BS13A3TMOD2AP4E1H2A1BAGGF1NFAC4NSRP1PAF15FACD2SSXTCABINPCGF1RHG12HAUS8ANM9PR38BBRAFRL38OZFF186ACR025MARE2H2A2CPHC3PUM1UBAP2ING1NR4A1FA83DZC3H3S10A4HERP2TYB4UBP19
Genes (65): PATL1, HEY1, DIP2C, COG3, COX17, TBR1, RAE1, CMC4, MOB4, AP4E1, PCLAF, TLCD1, MIF, ING1, BAG4, HAUS8, LATS1, PUM1, MGMT, GIN1, TMOD2, PER2, TTC5, PRCC, NUP42, CD99, PHC3, XPR1, MBTD1, UBE2N, PCGF1, SS18, WDFY4, IDI1, UBR2, PPM1F, REV1, WNT5B, ISOC2, WDTC1, CBLL1, LAMP2, NSRP1, ARPC3, PACS1, KIFC3, UBAP2, CPSF4, BRAF, ZC3H3, H2AJ, CYLD, N4BP3, POLR2G, ZNF146, RYR1, PTPRT, ERVMER34-1, TAF12, NR4A1, CDKL5, OTUD5, AGGF1, TRIB3, PRG4
